Paper: PMC9886283 (part 146 of 238)
Gene lists read by software from the paper's tables and supplementary files (Rummagene). Names were converted to human gene symbols, whatever the organism studied; row order is not kept.

Column: Table1.XLSX-target_module_dn_symbol-Unnamed_102
Caption: Click here for additional data file
Genes (2438): AAAS AAR2 AARS1 AARSD1 AASS ABCA8 ABCE1 ABCF3 ABCG1 ABHD10 ABHD14A ABHD2 ABHD5 ABI3BP ABL1 ABRAXAS2 ACAA1 ACAD10 ACADS ACADVL ACAN ACAT2 ACBD3 ACKR1 ACOT8 ACSBG1 ACSL1 ACTA2 ACTB ACTN1 ACTN3 ACTR1A ACTR6 ADAM10 ADAM19 ADAMTS6 ADAP2 ADCY3 ADCY6 ADCY7 ADCY9 ADGRA3 ADGRE5 ADGRG1 ADH1C ADH5 ADI1 ADIPOQ ADM ADO ADTRP AFDN AFG3L2 AGAP2 AGBL2 AGBL5 AGO1 AGO4 AGPAT4 AGPAT5 AGPS AHCY AHNAK2 AHSA1 AIMP2 AIRIM AJAP1 AK1 AK2 AKAP11 AKAP7 AKR1A1 AKR1B10 AKR7A2 AKT1 ALCAM ALDH18A1 ALDH1A1 ALDH4A1 ALDH6A1 ALDH8A1 ALDH9A1 ALDOA ALDOC ALG13 ALG3 ALG5 ALKBH4 AMBRA1 AMD1 AMOT AMZ2 ANAPC15 ANAPC2 ANKMY1 ANKRD27 ANKRD36 ANO2 ANP32B ANP32E ANXA7 ANXA9 AOAH AOC2 AP1M2 AP2M1 AP3B2 AP4S1 AP5Z1 APAF1 APBA2 APBB1 APBB1IP APBB2 APEH APEX1 APLP1 APOBEC2 APOBR APOM APOO ARAP1 AREL1 ARF1 ARF4 ARFGEF1 ARFIP2 ARGLU1 ARHGAP1 ARHGAP10 ARHGAP19 ARHGAP24 ARHGAP44 ARHGEF10 ARHGEF10L ARHGEF16 ARHGEF26 ARHGEF3 ARHGEF6 ARHGEF7 ARID4B ARIH2 ARL2 ARL3 ARL4A ARL6IP4 ARL6IP5 ARMCX4 ARMCX6 ARMH3 ARNT ARNT2 ARPC2 ARPC3 ARPC4 ARPC5L ARVCF ASAH1 ASB1 ASB8 ASCC3 ASF1B ASH1L ASH2L ASIC2 ASIC3 ASPM ASPSCR1 ASRGL1 ATAD3A ATF3 ATF5 ATF6 ATOSB ATP11B ATP2B2 ATP2C1 ATP5F1E ATP5IF1 ATP5MC1 ATP5MC3 ATP5PB ATP5PF ATP6AP1 ATP6V0A2 ATP6V0B ATP6V1D ATP6V1F ATRAID ATRNL1 AURKA AURKAIP1 AVEN AZIN1 B3GALT2 B3GAT3 B4GALNT1 B4GALT2 B4GALT4 B4GALT7 BAG1 BAG3 BAP1 BARX2 BASP1 BBIP1 BBOX1 BCAN BCAP31 BCAS1 BCKDHB BCL2L2 BCL6 BCL7B BCLAF1 BDH2 BET1L BEX3 BEX4 BFAR BHLHE40 BICD2 BICRA BIN1 BIN2 BIRC5 BLMH BLNK BLTP2 BLVRA BLZF1 BMI1 BMPR2 BNC1 BNIP3 BNIP3L BOLA1 BPTF BRAP BRCA1 BRD1 BRF2 BRPF1 BRWD1 BSDC1 BTBD2 BTF3 BTN3A2 BTRC BUB1 BUB1B BUB3 BUD23 BZW1 C11orf24 C11orf58 C12orf43 C14orf93 C1D C1QBP C1QTNF1 C1S C1orf21 C21orf91 C2CD5 C2orf72 C4BPA CA12 CA14 CABP1 CACNA1C CACNG2 CACNG3 CADPS2 CALB2 CALCOCO1 CALU CAMK1G CAMK2N1 CAMK4 CAP2 CAPN11 CAPN2 CAPNS1 CAPZA2 CARF CASC3 CASD1 CASP1 CASP5 CASP7 CAST CBFB CBX1 CBX3 CBX5 CCDC102B CCDC81 CCDC85B CCDC9 CCDC92 CCK CCL16 CCL21 CCN2 CCN5 CCNA2 CCND1 CCND2 CCND3 CCNF CCNG2 CCNJL CCNT2 CCT2 CCT3 CCT5 CCT7 CD164 CD180 CD1C CD22 CD247 CD248 CD2AP CD300C CD320 CD37 CD40 CD48 CD53 CD55 CD63 CD79A CD81 CDA CDC20 CDC25A CDC25B CDC37L1 CDC40 CDC42 CDC42BPA CDC42EP3 CDC42EP4 CDC45 CDC6 CDCA4 CDH11 CDH13 CDH8 CDH9 CDIP1 CDK1 CDK19 CDK20 CDK2AP1 CDK4 CDK7 CDKL1 CDKL2 CDKN1A CDKN3 CEBPB CELF3 CELSR1 CEMIP2 CENPA CENPC CENPF CENPM CENPN CEP15 CEP68 CEP70 CEP76 CFB CGGBP1 CGREF1 CHAF1B CHCHD2 CHD4 CHEK2 CHERP CHKB CHM CHMP1B CHMP2A CHMP3 CHMP4A CHP2 CHPT1 CHRD CHRDL1 CHRNA10 CHSY1 CHTOP CIB1 CIB2 CIRBP CIT CITED2 CKAP5 CKS1B CLCN2 CLDN4 CLDND1 CLEC2B CLEC5A CLIP1 CLIP3 CLPB CLSTN1 CLTB CLTC CMC2 CMPK1 CNDP2 CNGA1 CNIH1 CNIH3 CNKSR1 CNNM2 CNOT1 CNOT2 CNOT7 CNR2 COA1 COA3 COASY COG4 COG5 COIL COL16A1 COL4A1 COL6A3 COL8A2 COL9A2 COL9A3 COMMD3 COMMD4 COMP COPB2 COPS2 COPS5 COQ3 CORO1B COTL1 COX10 COX15 COX17 COX6C COX7C CPLANE1 CPNE3 CPNE7 CPSF6 CRABP1 CRAT CRB1 CREB3L2 CREBBP CRELD1 CREM CRHR1 CRIPT CRK CRKL CRLF3 CRMP1 CROT CRTAP CRYBG2 CRYBG3 CRYZ CSDC2 CSF1 CSK CSNK1A1 CSNK1G2 CSPP1 CSRP2 CST3 CSTB CSTPP1 CTDNEP1 CTDP1 CTLA4 CTNND1 CTNND2 CTSA CTSB CTSF CTSL CUBN CUL4B CUL9 CUTC CWC25 CX3CL1 CXCL14 CXCL9 CYB5A CYB5R3 CYBA CYFIP1 CYP19A1 CYP3A5 DAAM2 DACH1 DAG1 DAP DAPK2 DAPK3 DAPP1 DAZAP2 DBF4 DBR1 DCAF10 DCAF11 DCAF4 DCBLD2 DCK DCLK2 DCTN3 DCXR DDAH1 DDHD2 DDOST DDX1 DDX39A DDX50 DDX54 DDX60 DECR1 DECR2 DEF6 DENND4C DENND6B DENR DFFA DGCR2 DGKG DHFR DHODH DHX15 DHX29 DIMT1 DIPK1A DIPK2B DKC1 DKK3 DLD DLEC1 DLGAP1 DLGAP4 DLGAP5 DMAC2 DMPK DNA2 DNAJA1 DNAJA3 DNAJB4 DNAJB5 DNAJC1 DNAJC17 DNAJC22 DNAJC28 DNAJC7 DNAJC9 DNASE1 DNM1L DNMT3A DNPH1 DNTTIP2 DOCK9 DONSON DPAGT1 DPH2 DPH5 DPM1 DPY19L4 DPYD DPYSL3 DRAP1 DSCAM DSCC1 DSG1 DTL DUSP11 DUSP26 DUT DVL1 DYNC1H1 DYRK1A DZIP3 E2F4 E2F8 E4F1 EBNA1BP2 EBP ECHDC1 ECHDC3 ECHS1 ECI2 ECPAS ECSIT EDC3 EDC4 EDF1 EDN1 EDN3 EED EEF1AKMT3 EEIG1 EFCAB11 EFCAB14 EFCC1 EFHC1 EFNB1 EFR3B EGR2 EHBP1L1 EHD1 EHMT1 EIF1AX EIF2AK3 EIF2B1 EIF2S1 EIF3B EIF3E EIF3I EIF3L EIF4A3 EIF4EBP1 EIF4EBP2 EIF4G3 EIF5 EIF6 ELAC2 ELF1 ELOC ELOVL1 ELP1 EMC8 EML4 EMP2 ENDOG ENO1 ENTPD7 ENTR1 ENTREP2 EOGT EPB41L2 EPB41L4A EPHA5 EPRS1 EPS8L1 ERBB2 ERG28 ERICH1 ERMP1 ESD ESM1 ESR1 ESRRA ESRRG ETFB ETFDH ETNK2 ETS2 ETV3 EXD2 EXO1 EXOSC10 EXOSC5 EXOSC9 EXT1 EXT2 EXTL1 EYA3 EZH1 EZH2 FA2H FABP5 FADS1 FAM111A FAM162A FAM184A FAM216A FAM222B FAM3A FANCA FARS2 FAU FBLN2 FBXL7 FBXO21 FBXO28 FBXO5 FBXO7 FBXW11 FBXW2 FCGR2B FDPS FEN1 FERRY3 FEZF2 FGD2 FGD6 FGF14 FGFBP1 FGFR1 FGR FHL2 FHOD3 FILIP1L FIS1 FKBP11 FKBP1A FKBP1B FKBP3 FKBP4 FKBP8 FLCN FLNC FLOT2 FMNL1 FMO4 FN1 FNDC3A FOLR2 FOLR3 FOXA1 FOXG1 FOXJ3 FOXM1 FOXN1 FOXP3 FPR2 FRG1 FRMD4A FRMD4B FST FTL FUS FXYD6 FZD2 FZD4 G3BP1 G6PC3 GAA GAB1 GABRA2 GABRA3 GABRA4 GABRB1 GABRD GADD45G GAGE1 GALNT1 GANAB GAP43 GAPDH GAR1 GART GATA4 GATAD1 GATAD2A GATD3 GATM GBE1 GBX2 GCA GCC2 GCDH GCH1 GCLM GCNT1 GDAP1 GDAP2 GDE1 GDI2 GDPD3 GEMIN2 GEMIN4 GEMIN6 GFER GFOD1 GFRA2 GFUS GGA1 GINS2 GINS3 GIPC1 GJA5 GLB1 GLB1L2 GLI1 GLRX2 GLRX3 GLRX5 GLT8D1 GLYAT GMEB1 GMFG GMPR2 GNA13 GNA15 GNAQ GNAS GNB1L GNB2 GNB5 GOLGA2 GOLGB1 GOLPH3 GPATCH3 GPC4 GPHN GPI GPLD1 GPNMB GPR132 GPR157 GPR37 GPR37L1 GPR63 GPR87 GPRASP1 GPRC5B GPS1 GPSM2 GPSM3 GPT GPX1 GRAMD4 GRAP GRB2 GREB1 GRIA3 GRIK2 GRIK5 GRIN2C GRK3 GRM3 GRPEL1 GRSF1 GRWD1 GSAP GSDMD GSS GSTM3 GSTP1 GSTZ1 GTF2B GTF2E2 GTF3C2 GTF3C4 GTPBP2 GTPBP3 GTPBP8 GUCY1B1 GUF1 GUSB GYG2 H1-10 H2BC12 H2BC21 HAAO HACD2 HADHA HAS2 HAT1 HAUS4 HCCS HCFC1 HCLS1 HDAC1 HDGFL3 HELLS HERC4 HGS HIC2 HIF1A HIGD2A HILPDA HINFP HINT1 HK1 HLA-DMB HLA-DPA1 HLA-F HMG20A HMG20B HMGB2 HMGCL HMGCS1 HMGN3 HMGN4 HMMR HNRNPA2B1 HNRNPD HNRNPDL HNRNPF HNRNPH1 HNRNPUL1 HOXA4 HOXA7 HOXB7 HOXD3 HPCA HPF1 HPRT1 HPS1 HPS5 HRC HRH3 HS2ST1 HSBP1 HSD17B10 HSD17B11 HSD17B14 HSF4 HSP90B1 HSPA14 HSPA1A HSPA5 HSPA8 HSPB1 HSPB6 HSPD1 HSPH1 HTATIP2 HTATSF1 HTR2A HYAL4 IARS1 IARS2 IBTK ICA1 ICAM3 ICAM5 ICE1 ICMT ID3 IDI1 IDO1 IDS IFI6 IFRD1 IFRD2 IFT122 IFT57 IGF2R IGFBP3 IGSF1 IKBKG IL10 IL10RB IL17RB IL22RA1 IL32 IL36R IL36RN ILF2 ILK ILRUN IMPDH1 IMPDH2 INA INAVA INO80B INPP1 INPP4A INPP5B INPP5J INPP5K INSM1 INTS1 INTS13 INTS14 INTS3 IPO5 IQGAP1 IRF1 IRF5 ISCA1 ISYNA1 ITCH ITGA1 ITGA8 ITGA9 ITGAE ITGB1BP1 ITGB3BP ITGB5 ITGB7 ITGB8 ITPKC ITPR1 ITPR2 JADE1 JAG1 JARID2 JHY JMJD1C JOSD1 JPH2 JPT1 JTB KANK3 KANSL1L KAT2A KAT5 KAT6A KAT7 KAT8 KAZALD1 KBTBD11 KCMF1 KCNA1 KCNAB3 KCND3 KCNH6 KCNJ2 KCNK10 KCNMB1 KCNMB3 KCNN1 KCTD14 KCTD17 KCTD7 KDELR2 KDELR3 KDM3A KDM6B KDM7A KERA KHDC4 KHDRBS1 KIAA0753 KIF11 KIF14 KIF15 KIF18A KIF18B KIF1B KIF1C KIF20A KIF23 KIF5A KIFBP KIFC1 KLF13 KLF6 KLF8 KLHL23 KLK7 KLRD1 KNL1 KNOP1 KPNA2 KREMEN2 KRT10 KRT18 KRT32 KRT37 KTN1 KYAT3 L3MBTL1 LAMA4 LAMB1 LAMB4 LAMP1 LAMTOR2 LANCL1 LANCL2 LAP3 LARP4B LARP6 LARS2 LDAF1 LDB2 LDLR LETMD1 LGR5 LHCGR LHX2 LHX6 LIG1 LILRB4 LIMD1 LIMK2 LIN7A LMAN1 LMAN2L LMBR1L LMNB2 LMO1 LMTK2 LPAR3 LPXN LRBA LRIG2 LRP10 LRP2BP LRRC15 LRRC2 LRRC47 LRRC8B LRRTM4 LSM1 LSM12 LSM14B LSM2 LSM3 LSM4 LSM5 LSM6 LSR LTBP4 LUC7L2 LUZP2 LY6H LYPD3 LYPLA1 LYRM4 M6PR MACROD1 MAD2L1 MADD MAGT1 MAK16 MALL MAN2B1 MAP2K3 MAP3K10 MAP3K12 MAP3K13 MAP3K3 MAP3K7 MAP3K8 MAP4 MAP4K4 MAPK1 MAPK6 MAPKAP1 MAPKAPK2 MAPKBP1 MAPRE3 MAT2A MATCAP2 MATN1 MAZ MBOAT2 MBTD1 MBTPS2 MCAT MCCC1 MCCC2 MCM2 MCM3AP MCM6 MCMBP MCOLN3 MCUB MDH1 MDM2 MED1 MED24 MED25 MED28 MEF2A MEPCE MEST METAP1 METTL18 METTL25B METTL9 MEX3C MFGE8 MGAT2 MGAT3 MGAT4B MGAT4C MICALL1 MID2 MIER2 MIF MINK1 MIS18A MLF2 MLH1 MLX MLXIP MMP17 MMP24 MMP27 MMP28 MN1 MOCS1 MOG MPC1 MPC2 MPHOSPH9 MPI MPP1 MPP2 MPPED1 MPV17 MPZ MPZL1 MR1 MRC2 MRFAP1L1 MRM1 MRM3 MROH7 MRPL12 MRPL16 MRPL19 MRPL20 MRPL22 MRPL23 MRPL24 MRPL28 MRPL3 MRPL35 MRPL4 MRPS12 MRPS15 MRPS16 MRPS18B MRPS2 MRPS27 MRPS33 MRPS34 MRPS35 MRPS7 MSH3 MSN MSX1 MT1E MT1F MT1M MTAP MTF1 MTG1 MTHFD2 MTHFD2L MTMR6 MTRF1 MTSS2 MTUS1 MX2 MXD1 MXRA5 MYBL2 MYC MYCL MYD88 MYH10 MYH14 MYH7B MYL4 MYL6 MYO1F MYO5A MYOM1 MZT2A N4BP1 N4BP3 NABP1 NACA NACAD NAE1 NAGLU NALF1 NALF2 NAMPT NAP1L4 NAPA NARF NARS2 NBAS NBN NCAPD2 NCAPG NCBP3 NCF4 NCOA3 NCOA4 NCOA6 NDC1 NDEL1 NDOR1 NDST1 NDUFA1 NDUFA3 NDUFA5 NDUFAB1 NDUFAF3 NDUFAF4 NDUFB1 NDUFB2 NDUFC1 NDUFS1 NDUFS6 NDUFV1 NECAP2 NECTIN1 NEK2 NELFB NELFCD NES NET1 NEU1 NEU3 NEURL1 NFAT5 NFATC2IP NFKB1 NFKBIL1 NHP2 NID1 NIPA2 NIPAL2 NIPBL NIPSNAP1 NIPSNAP3B NIT1 NIT2 NKX3-1 NME4 NME7 NMI NMT1 NNMT NOAZFP NOD1 NOD2 NOLC1 NONO NOP10 NOP53 NOP56 NOSIP NOTCH4 NPDC1 NPEPL1 NPHP4 NPM1 NPRL3 NPTX2 NPY NR2F2 NR2F6 NR3C2 NR4A3 NR6A1 NRIP1 NRN1 NRSN2 NRXN1 NRXN2 NRXN3 NSD2 NSD3 NSG1 NSG2 NSL1 NSMCE4A NSUN5 NSUN6 NT5DC2 NTF3 NUCB1 NUCB2 NUCKS1 NUCLEOLIN NUDCD3 NUDT15 NUDT3 NUDT6 NUFIP1 NUP107 NUP155 NUP160 NUP188 NUP205 NUP54 NUP62 NUP85 NUP88 NUP93 NUSAP1 NXPH3 OBSL1 OCA2 ODC1 ODF2 OGFOD3 OLFML1 OPRL1 OR12D2 OR12D3 ORC6 ORMDL2 OSGEPL1 OTUD3 OTUD4 OXA1L OXLD1 OXSR1 P3H4 P4HA2 P4HB PA2G4 PABPC4 PACC1 PAFAH1B1 PAFAH1B3 PAIP1 PAK1IP1 PAK4 PALB2 PALM PALMD PALS1 PAM PANX1 PAOX PAPOLG PARG PARP16 PARP2 PATZ1 PAWR PBK PBXIP1 PCBP4 PCCB PCDH1 PCDH17 PCDH9 PCDHA9 PCDHB6 PCK1 PCLAF PCM1 PCMT1 PCNA PCNP PCSK2 PCSK7 PCYOX1L PDAP1 PDCD5 PDCL PDE10A PDE1B PDE4A PDGFA PDGFRA PDHX PDIA2 PDIA6 PDK3 PDLIM2 PDPK1 PDS5A PDSS1 PDSS2 PDYN PDZD7 PEBP1 PEG10 PELO PEX10 PFDN2 PFDN4 PFKL PFKP PFN1 PFN2 PGAM1 PGAP4 PGD PGLYRP4 PGM5 PGRMC1 PHB1 PHB2 PHC3 PHF20L1 PHGDH PHKG2 PHLDA3 PHLPP2 PHYH PI3 PI4K2A PIAS2 PID1 PIGH PIGN PIGP PIGR PIGT PIK3C2B PIK3R3 PIK3R5 PIM1 PIM2 PIN1 PIP4K2B PITPNB PITRM1 PKD1 PKIA PKM PKN1 PLA2G15 PLA2G2A PLA2G4A PLA2G5 PLA2G6 PLA2R1 PLAG1 PLCH1 PLEK PLEKHB1 PLEKHF1 PLEKHM1 PLEKHO1 PLIN3 PLK1 PLOD2 PLPPR1 PLSCR4 PLXNB3 PMAIP1 PMM2 PMPCB PMVK PNKP PNMA1 PNO1 PODXL2 POGLUT2 POLA1 POLE2 POLE3 POLG POLR1C POLR2A POLR2B POLR2D POLR2G POLR2K POLR2L POLR3C POLR3G POLR3K POP7 POT1 POU3F3 POU6F1 PPARA PPARD PPFIA2 PPFIA4 PPFIBP1 PPIA PPIB PPIH PPM1G PPP1CA PPP1R12B PPP1R14B PPP1R1A PPP1R26 PPP1R3C PPP2CB PPP2R3C PPP2R5E PPP3CC PPP4C PPP4R3A PPP6R3 PRC1 PRDM1 PRDM2 PRDX1 PRDX3 PREB PRELP PRIM1 PRKACA PRKAG1 PRKAR2A PRKCB PRKCD PRKCSH PRKD1 PRKDC PRMT2 PRMT5 PROCR PROM1 PRORP PROS1 PROZ PRPF18 PRPF39 PRPF4 PRPS1 PRPSAP1 PRPSAP2 PRR5 PRRX1 PRSS16 PRUNE1 PRUNE2 PSIP1 PSKH1 PSMA6 PSMA7 PSMB1 PSMB6 PSMB7 PSMB9 PSMC2 PSMC3IP PSMD13 PSMD14 PSMD2 PSMD3 PSMD4 PSMD8 PSME1 PSME3 PSMG1 PSMG2 PTBP1 PTGES3 PTGIR PTK2 PTK7 PTP4A3 PTPN12 PTPN14 PTPN2 PTPRA PTPRE PTPRH PTPRN PTPRT PTRH2 PTTG1 PUDP PUF60 PWP1 PXDN PXMP2 PXN PYGL QDPR RAB1B RAB38 RAB5A RAB6A RAB6B RAB8B RABIF RACGAP1 RAD1 RAD17 RAD21 RAD51AP1 RAD52 RAD54L RADX RAI14 RALA RALGPS2 RAN RANBP17 RAP1B RAP1GDS1 RAPGEF5 RAPSN RARA RASA1 RASGRP3 RASL11B RASL12 RASSF2 RASSF7 RBBP4 RBBP8 RBFOX2 RBM10 RBM14 RBM22 RBM3 RBM42 RBMX RBMX2 RBP1 RBPMS RCC1L RCN1 RDH5 REEP1 REEP4 REL RELA REM1 RENBP RETREG3 REV1 RFC2 RFC3 RFK RFNG RFTN1 RFX3 RGCC RGS1 RGS16 RGS17 RHBDF2 RHOB RHOBTB3 RHOH RHOT1 RIBC2 RIC3 RIMS1 RINT1 RIOK3 RIPK1 RIT1 RIT2 RITA1 RLN2 RMC1 RMDN1 RMI1 RNASEH2A RND3 RNF10 RNF11 RNF114 RNF122 RNF125 RNF126 RNF130 RNF19A RNF2 RNF25 RNF34 RNF4 RNFT2 RNH1 RNMT RNPEP RNPEPL1 RNPS1 ROGDI ROM1 RPA1 RPA3 RPAP2 RPGR RPH3AL RPIA RPL12 RPL13A RPL14 RPL15 RPL19 RPL22 RPL23A RPL29 RPL31 RPL32 RPL35A RPL36 RPL36AL RPL37A RPL4 RPL6 RPL7A RPN1 RPN2 RPP30 RPP38 RPP40 RPS12 RPS13 RPS14 RPS15A RPS17 RPS19 RPS2 RPS21 RPS23 RPS24 RPS27 RPS27L RPS3 RPS3A RPS4Y1 RPS6 RPS6KA6 RPS6KB2 RPS7 RPS9 RRAGA RRAGB RRAGD RRBP1 RRM2 RRP15 RRP1B RSAD1 RSPH14 RSRC1 RTL8C RTN1 RTN2 RTN3 RTRAF RUNDC3A RUVBL1 RUVBL2 RXRB RXYLT1 RYR1 S100A14 S1PR1 S1PR5 SAC3D1 SACK1E SACM1L SACS SAMM50 SAMSN1 SAP18 SAP30 SARDH SBNO2 SCAMP5 SCAND1 SCARF1 SCCPDH SCGB1D2 SCGN SCML2 SCN4A SCN8A SCNN1D SCP2 SCRIB SCYL2 SDAD1 SDF2 SDHB SDHD SDR39U1 SEC11A SEC16A SEC24C SEC61A1 SEC61G SEC62 SECISBP2L SEH1L SELENOT SEMA3B SEMA4C SEMA4D SEMA4F SERBP1 SERINC5 SERPINB13 SET SETDB1 SF3A1 SF3B1 SFPQ SFXN1 SGK1 SGPL1 SH2D2A SH3PXD2A SH3TC2 SHARPIN SHB SHLD2 SHMT2 SHOC2 SIAH2 SIDT2 SIGLEC9 SIM1 SIPA1L1 SIRT4 SIVA1 SIX1 SKIC2 SKIC8 SKP1 SLAMF8 SLC16A5 SLC22A17 SLC23A2 SLC24A2 SLC25A15 SLC25A23 SLC25A46 SLC25A6 SLC28A3 SLC2A11 SLC2A5 SLC35A1 SLC35B1 SLC35F2 SLC37A4 SLC38A10 SLC38A7 SLC39A4 SLC39A6 SLC41A3 SLC44A4 SLC52A1 SLC52A2 SLC67A2 SLC6A11 SLC6A12 SLC6A6 SLC7A1 SLC7A4 SLC7A5 SLC7A7 SLC8A1 SLC9A7 SLIRP SLK SMAD2 SMAD4 SMAD5 SMARCC1 SMARCE1 SMC2 SMC4 SMC5 SMG1 SMG8 SMPDL3B SMPX SMS SMURF1 SNAPC1 SNAPC4 SNCG SNF8 SNRK SNRNP25 SNRNP27 SNRNP40 SNRPA SNRPA1 SNRPC SNRPD1 SNRPD2 SNRPD3 SNRPE SNRPF SNRPN SNU13 SNX13 SNX17 SNX19 SNX27 SNX3 SNX6 SOCS1 SOCS7 SORD SOX13 SOX17 SOX18 SOX3 SOX4 SP4 SPAG16 SPAG7 SPARCL1 SPATA20 SPATS2L SPCS1 SPCS3 SPDL1 SPG11 SPHK1 SPHK2 SPI1 SPIDR SPINT1 SPN SPON2 SPR SPRED2 SPRY1 SPRYD7 SPSB3 SPTAN1 SRCAP SREK1 SREK1IP1 SRF SRGAP2 SRM SRP9 SRPX SRRM1 SRSF1 SRSF3 SRSF5 SS18L2 SSB SSBP1 SSPN SSR1 SST SSX7 ST18 ST6GAL1 ST8SIA1 ST8SIA3 STAG3 STAMBP STARD5 STAT1 STEEP1 STIL STK24 STK38L STMN1 STMN3 STMN4 STOM STOML2 STON1 STRN STUB1 STUM STX2 STXBP2 STXBP6 SUB1 SUPT20H SUPV3L1 SUV39H1 SUZ12 SYF2 SYMPK SYNCRIP SYNE3 SYNRG SYT5 SZT2 TACC3 TAF10 TAF13 TAF1C TAF5L TAF6L TAF7 TAGLN2 TAGLN3 TAL1 TALDO1 TAP2 TASL TASOR TATDN2 TAX1BP3 TBC1D10B TBC1D13 TBC1D22A TBC1D5 TBC1D8 TBCA TBL1X TBP TBR1 TBX1 TBX19 TBX6 TBXA2R TCERG1 TCF21 TCF25 TCIRG1 TCN2 TDP1 TECR TEDC2 TEF TENT4A TEP1 TERF2IP TERT TESK2 TET3 TEX10 TEX261 TFAM TFB2M TFDP2 TFG TFPI2 TGFA TGFB1 TGFB2 TGFBR3 TGFBRAP1 TGOLN2 THAP3 THBD THBS2 THEM6 THG1L THNSL2 THOC5 THOC7 THTPA TIAL1 TICAM1 TIE1 TIMCC TIMM13 TIMM17A TIMM17B TIMM9 TIMP4 TJAP1 TJP2 TK1 TLCD3A TLE1 TLE3 TLE4 TLL2 TM9SF2 TM9SF3 TMA16 TMBIM6 TMCC2 TMED1 TMED10 TMED2 TMED3 TMED5 TMEFF1 TMEM106C TMEM109 TMEM126B TMEM132A TMEM147 TMEM160 TMEM168 TMEM185B TMEM223 TMEM248 TMEM33 TMEM45A TMEM50A TMEM70 TMEM74B TMEM97 TMPO TMX1 TNFAIP2 TNFAIP8 TNFRSF10B TNFRSF21 TNFRSF25 TNFSF14 TNIP1 TNPO3 TNS4 TOM1 TOMM70 TOP3B TP53 TP53BP1 TP63 TP73 TPCN1 TPD52 TPI1 TPM1 TPPP3 TPX2 TRA2A TRAF1 TRAF2 TRAFD1 TRAK1 TRAK2 TRANK1 TRAP1 TRAPPC3 TRIAP1 TRIB3 TRIM13 TRIM15 TRIM2 TRIM22 TRIM28 TRIM5 TRIM52 TRIP11 TRIP12 TRMT1 TRMT61A TRNAU1AP TRPC6 TRPM3 TSC1 TSFM TSGA10 TSHZ2 TSKU TSLIG3A TSPAN14 TSPAN3 TSPAN4 TSPAN9 TSPOAP1 TSPYL1 TSPYL2 TSPYL4 TSPYL5 TSR1 TTC19 TTC31 TTLL1 TUBA1B TUBB TUBB4B TUBG1 TUBGCP5 TUFM TVP23B TWF2 TWSG1 TXK TXLNA TXLNG TXN TXNDC9 TXNL4A TXNRD1 TYMS U2SURP UBA2 UBA5 UBAP2L UBE2C UBE2D4 UBE2E1 UBE2K UBE2L3 UBE2L6 UBE2M UBE2V2 UBE2Z UBE3A UBE3B UBOX5 UBTD1 UBXN1 UBXN6 UCK2 UGCG UGDH UGGT1 UGGT2 UGT8 ULK1 UMPS UNC5B UQCRFS1 UQCRQ URI1 UROD USB1 USP21 USP22 USP25 USP27X USP47 USP48 USP5 USP7 UTP11 UTP18 UTP3 UTP6 UTRN UXT VAC14 VAPB VAT1 VBP1 VCP VCPIP1 VDAC3 VEGFA VEZF1 VGF VGLL4 VIM VIP VKORC1 VPS13A VPS26C VPS35L VPS53 VRK1 VWA5A WASF1 WASHC3 WASHC4 WBP4 WDHD1 WDR1 WDR12 WDR13 WDR26 WDR46 WDR47 WDR6 WDR73 WDR82 WDTC1 WFDC2 WHRN WIPF1 WIPF2 WNT6 WWC3 WWTR1 XKR8 XPO1 XPO6 XPO7 XRCC6 XYLT2 YAP1 YARS1 YBX1 YBX3 YIPF4 YKT6 YPEL5 YTHDC2 YTHDF2 YTHDF3 YWHAB ZBED1 ZBED2 ZBED4 ZBTB1 ZBTB10 ZBTB17 ZBTB5 ZC2HC1C ZC3H11A ZC3H4 ZC3HAV1 ZC4H2 ZDHHC11 ZDHHC7 ZEB1 ZFP36 ZFP36L2 ZFP37 ZFP64 ZFR2 ZFTRAF1 ZFYVE26 ZKSCAN4 ZKSCAN8 ZMIZ2 ZMYM2 ZNF12 ZNF146 ZNF148 ZNF154 ZNF195 ZNF225 ZNF232 ZNF234 ZNF235 ZNF24 ZNF253 ZNF267 ZNF280B ZNF282 ZNF324 ZNF343 ZNF35 ZNF395 ZNF440 ZNF512B ZNF532 ZNF550 ZNF557 ZNF571 ZNF580 ZNF671 ZNF688 ZNF706 ZNF710 ZNF75D ZNF79 ZNF804A ZNF813 ZNF821 ZSCAN9
